Source: Rummagene, which extracts columns of genes from supplementary tables. Genes are given as human symbols even where the study used another organism, and not in the table's order.

Genes (9): GPX4, ALOX15, SLC7A11, GCLC, CISD1, G6PD, CS, ACSF2, EMC2
Column: 12885_2021_8341_MOESM2_ESM.xlsx-Sheet1-Table_S2_Coefficient_values_of_nine_selected_genes
Caption: regression coefficient as follows: score = esum (each gene’s expression × corresponding coefficient) (Table **S2**)  Additional file 2: Table S2. Coefficient values of nine selected genes

Genes (60): RPL8, ABCC1, ALOX5, FDFT1, KEAP1, SLC1A5, PEBP1, PTGS2, HMGCR, AKR1C3, PGD, NFE2L2, EMC2, AKR1C2, HSBP1, FTH1, CHAC1, CISD1, PHKG2, CBS, NFS1, G6PD, ALOX15, CARS1, ATP5MC3, TP53, NOX1, STEAP3, ZEB1, GLS2, GOT1, CD44, AKR1C1, CS, HMOX1, FANCD2, GCLM, ACSL4, ACACA, GSS, SQLE, ALOX12, NCOA4, NQO1, SLC7A11, FADS2, TFRC, ACSL3, SAT1, CRYAB, ACO1, IREB2, GPX4, MT1G, DPP4, ACSF2, HSPB1, LPCAT3, AIFM2, GCLC
Column: 12885_2021_8341_MOESM1_ESM.xls-Sheet1-Table_S1_60_ferroptosis-related_genes_were_retrieved_from_the_previous_literature
Caption: ferroptosis-related genes were retrieved from the previous literature and are provided in Supplementary Table **S1**  Additional file 1: Table S1. 60 ferroptosis-related genes were retrieved from the previous literature

Genes (28): CD1A, GPR146, B2M, HLA-E, BTLA, IDO1, CD4, DDX4, KLRC1, BACH2, CD40, IFNG, CXCL10, IL12RB2, CLEC4C, CD83, PMCH, CCL5, EVI2B, CD2, CCL17, CMA1, VSIR, CCL16, ITM2C, PRF1, CD8A, PDCD1
Column: 12885_2021_8341_MOESM3_ESM.xlsx-Sheet1-Unnamed_1
Caption: “single-sample gene set enrichment analysis (ssGSEA) “ function of the “gsva” R package (Table **S3**)  Additional file 3: Table S3. Genes of 16 immune cells and 13 immune-related pathways

Genes (26): LAMP3, LAIR2, BANK1, GZMA, SELP, LAG3, HLA-A, IFIT1, PLAT, CD226, HSD17B11, CD19, TPO, MS4A2, CD68, TMPRSS6, TBX21, CXCL13, KLRF1, CD274, CD1E, CCL22, CXCR3, CD58, VSIR, CD38
Column: 12885_2021_8341_MOESM3_ESM.xlsx-Sheet1-Unnamed_2
Caption: “single-sample gene set enrichment analysis (ssGSEA) “ function of the “gsva” R package (Table **S3**)  Additional file 3: Table S3. Genes of 16 immune cells and 13 immune-related pathways

Genes (23): KDM6B, CXCR5, CCL1, CD8B, THEMIS2, CD27, SMAD2, GZMB, CD70, IFIT2, TPSAB1, TAP1, CTLA4, CTSC, CCND1, TGFBR2, AHR, LGALS9, BLK, CD209, HLA-C, CD160, CLEC5A
Column: 12885_2021_8341_MOESM3_ESM.xlsx-Sheet1-Unnamed_3
Caption: “single-sample gene set enrichment analysis (ssGSEA) “ function of the “gsva” R package (Table **S3**)  Additional file 3: Table S3. Genes of 16 immune cells and 13 immune-related pathways

Genes (18): LGMN, STAT4, TNFRSF9, MEGF9, PDCD1LG2, CXCR6, LAPTM4B, CD28, IFIT3, CXCL10, GLYR1, IL3RA, CD244, CCL13, CXCL2, CYBB, ICOSLG, BTLA
Column: 12885_2021_8341_MOESM3_ESM.xlsx-Sheet1-Unnamed_4
Caption: “single-sample gene set enrichment analysis (ssGSEA) “ function of the “gsva” R package (Table **S3**)  Additional file 3: Table S3. Genes of 16 immune cells and 13 immune-related pathways

Genes (16): ICOS, GATA3, CD274, FUCA1, NECTIN3, IRF7, HLA-DQB1, PLAUR, CD79A, SLAMF1, MNDA, CXCL13, CCL14, CD38, TFRC, CD40LG
Column: 12885_2021_8341_MOESM3_ESM.xlsx-Sheet1-Unnamed_5
Caption: “single-sample gene set enrichment analysis (ssGSEA) “ function of the “gsva” R package (Table **S3**)  Additional file 3: Table S3. Genes of 16 immune cells and 13 immune-related pathways

Genes (17): IRF8, CTLA4, IL12RB2, ICOS, ISG20, CD80, TGFBR3, RNF145, GPNMB, CD79B, CXCL9, TNFSF14, NLRP12, HLA-DQB2, F5, AIM2, IL26
Column: 12885_2021_8341_MOESM3_ESM.xlsx-Sheet1-Unnamed_6
Caption: “single-sample gene set enrichment analysis (ssGSEA) “ function of the “gsva” R package (Table **S3**)  Additional file 3: Table S3. Genes of 16 immune cells and 13 immune-related pathways

Genes (16): GNLY, MX1, LILRA4, SLAMF1, TIGIT, NETO2, PADI4, FCRL1, IL11RA, TNFSF15, HS3ST2, MMP7, LTA, HAVCR2, PDCD1LG2, HLA-DQA2
Column: 12885_2021_8341_MOESM3_ESM.xlsx-Sheet1-Unnamed_7
Caption: “single-sample gene set enrichment analysis (ssGSEA) “ function of the “gsva” R package (Table **S3**)  Additional file 3: Table S3. Genes of 16 immune cells and 13 immune-related pathways

Genes (16): TIGIT, TNFRSF18, KLRD1, HLA-DQA1, SELL, PHEX, CCL11, ICAM1, ADAT2, LGMN, TNFSF18, LAG3, CSF2, FCRL3, MX2, GZMB
Column: 12885_2021_8341_MOESM3_ESM.xlsx-Sheet1-Unnamed_8
Caption: “single-sample gene set enrichment analysis (ssGSEA) “ function of the “gsva” R package (Table **S3**)  Additional file 3: Table S3. Genes of 16 immune cells and 13 immune-related pathways

Genes (15): RSAD2, TRANK1, IRF4, IL4I1, LAIR1, PLD4, TNFSF4, HVCN1, CD70, HLA-A, MMP9, TNFRSF25, MX2, IFNG, CHST2
Column: 12885_2021_8341_MOESM3_ESM.xlsx-Sheet1-Unnamed_9
Caption: “single-sample gene set enrichment analysis (ssGSEA) “ function of the “gsva” R package (Table **S3**)  Additional file 3: Table S3. Genes of 16 immune cells and 13 immune-related pathways

Genes (14): TM4SF19, RALGPS2, TNFSF8, IL33, TNFRSF4, TNFSF9, PTCRA, CTLA4, IL12A, TNFSF10, TIGIT, HLA-DMA, PRKCQ, CXCL9
Column: 12885_2021_8341_MOESM3_ESM.xlsx-Sheet1-Unnamed_10
Caption: “single-sample gene set enrichment analysis (ssGSEA) “ function of the “gsva” R package (Table **S3**)  Additional file 3: Table S3. Genes of 16 immune cells and 13 immune-related pathways

Genes (9): CXCL12, HLA-DOB, ANXA1, ICOSLG, TNFRSF8, IL12B, FCRL5, NFE2L3, TNFSF9
Column: 12885_2021_8341_MOESM3_ESM.xlsx-Sheet1-Unnamed_11
Caption: “single-sample gene set enrichment analysis (ssGSEA) “ function of the “gsva” R package (Table **S3**)  Additional file 3: Table S3. Genes of 16 immune cells and 13 immune-related pathways

Genes (8): TLR2, KIR3DL1, HLA-DRB1, IRF1, SIRPG, TNFRSF9, CXCL10, LIMA1
Column: 12885_2021_8341_MOESM3_ESM.xlsx-Sheet1-Unnamed_12
Caption: “single-sample gene set enrichment analysis (ssGSEA) “ function of the “gsva” R package (Table **S3**)  Additional file 3: Table S3. Genes of 16 immune cells and 13 immune-related pathways

Genes (8): PRF1, CD86, TNFSF14, IL1R2, HFE, PLA2G2D, LPXN, BMPER
Column: 12885_2021_8341_MOESM3_ESM.xlsx-Sheet1-Unnamed_13
Caption: “single-sample gene set enrichment analysis (ssGSEA) “ function of the “gsva” R package (Table **S3**)  Additional file 3: Table S3. Genes of 16 immune cells and 13 immune-related pathways

Genes (7): BMP8A, HLA-B, ICOS, PDCD1, ITGA2, IL2RG, STAT1
Column: 12885_2021_8341_MOESM3_ESM.xlsx-Sheet1-Unnamed_14
Caption: “single-sample gene set enrichment analysis (ssGSEA) “ function of the “gsva” R package (Table **S3**)  Additional file 3: Table S3. Genes of 16 immune cells and 13 immune-related pathways

Genes (7): HSDL2, CCL5, MX1, HLA-DRB5, TBX21, LAIR1, CXCL11
Column: 12885_2021_8341_MOESM3_ESM.xlsx-Sheet1-Unnamed_15
Caption: “single-sample gene set enrichment analysis (ssGSEA) “ function of the “gsva” R package (Table **S3**)  Additional file 3: Table S3. Genes of 16 immune cells and 13 immune-related pathways

Genes (6): IL21R, HTATIP2, TNFRSF8, HLA-DOA, HMOX1, LCK
Column: 12885_2021_8341_MOESM3_ESM.xlsx-Sheet1-Unnamed_16
Caption: “single-sample gene set enrichment analysis (ssGSEA) “ function of the “gsva” R package (Table **S3**)  Additional file 3: Table S3. Genes of 16 immune cells and 13 immune-related pathways

Genes (6): CD276, TNFSF15, IL17B, TRAF3IP3, FKBP1A, HLA-DPB1
Column: 12885_2021_8341_MOESM3_ESM.xlsx-Sheet1-Unnamed_17
Caption: “single-sample gene set enrichment analysis (ssGSEA) “ function of the “gsva” R package (Table **S3**)  Additional file 3: Table S3. Genes of 16 immune cells and 13 immune-related pathways

Genes (6): TIRAP, HLA-DRA, TNFRSF9, TNFRSF14, CD86, TIGIT
Column: 12885_2021_8341_MOESM3_ESM.xlsx-Sheet1-Unnamed_18
Caption: “single-sample gene set enrichment analysis (ssGSEA) “ function of the “gsva” R package (Table **S3**)  Additional file 3: Table S3. Genes of 16 immune cells and 13 immune-related pathways

Genes (5): MAL, IL33, ILF2, CCR8, IDO2
Column: 12885_2021_8341_MOESM3_ESM.xlsx-Sheet1-Unnamed_19
Caption: “single-sample gene set enrichment analysis (ssGSEA) “ function of the “gsva” R package (Table **S3**)  Additional file 3: Table S3. Genes of 16 immune cells and 13 immune-related pathways

Genes (5): CD276, LILRB1, CX3CR1, PTGES, LTA
Column: 12885_2021_8341_MOESM3_ESM.xlsx-Sheet1-Unnamed_20
Caption: “single-sample gene set enrichment analysis (ssGSEA) “ function of the “gsva” R package (Table **S3**)  Additional file 3: Table S3. Genes of 16 immune cells and 13 immune-related pathways

Genes (6): CCR8, TNFRSF12A, DOK2, CD40, HLA-F, SLC35F2
Column: 12885_2021_8341_MOESM3_ESM.xlsx-Sheet1-Unnamed_21
Caption: “single-sample gene set enrichment analysis (ssGSEA) “ function of the “gsva” R package (Table **S3**)  Additional file 3: Table S3. Genes of 16 immune cells and 13 immune-related pathways

Genes (6): CD6, IL21R, TNFSF12, SCARB1, HLA-G, TNFRSF4
Column: 12885_2021_8341_MOESM3_ESM.xlsx-Sheet1-Unnamed_22
Caption: “single-sample gene set enrichment analysis (ssGSEA) “ function of the “gsva” R package (Table **S3**)  Additional file 3: Table S3. Genes of 16 immune cells and 13 immune-related pathways

Genes (6): PAG1, HLA-DMB, AHCYL1, TNFSF14, CSF3, CD14
Column: 12885_2021_8341_MOESM3_ESM.xlsx-Sheet1-Unnamed_23
Caption: “single-sample gene set enrichment analysis (ssGSEA) “ function of the “gsva” R package (Table **S3**)  Additional file 3: Table S3. Genes of 16 immune cells and 13 immune-related pathways

Genes (6): BLNK, SOCS2, LAX1, TNFSF4, HHLA2, HLA-DPA1
Column: 12885_2021_8341_MOESM3_ESM.xlsx-Sheet1-Unnamed_24
Caption: “single-sample gene set enrichment analysis (ssGSEA) “ function of the “gsva” R package (Table **S3**)  Additional file 3: Table S3. Genes of 16 immune cells and 13 immune-related pathways

Genes (5): CD244, ETV7, PLEK, IFIT3, BMP3
Column: 12885_2021_8341_MOESM3_ESM.xlsx-Sheet1-Unnamed_25
Caption: “single-sample gene set enrichment analysis (ssGSEA) “ function of the “gsva” R package (Table **S3**)  Additional file 3: Table S3. Genes of 16 immune cells and 13 immune-related pathways

Genes (5): CD274, RETNLB, PIK3CD, CX3CL1, BCL2L1
Column: 12885_2021_8341_MOESM3_ESM.xlsx-Sheet1-Unnamed_26
Caption: “single-sample gene set enrichment analysis (ssGSEA) “ function of the “gsva” R package (Table **S3**)  Additional file 3: Table S3. Genes of 16 immune cells and 13 immune-related pathways

Genes (5): RRAGB, IFIT2, SLAMF1, BMP5, HAVCR2
Column: 12885_2021_8341_MOESM3_ESM.xlsx-Sheet1-Unnamed_27
Caption: “single-sample gene set enrichment analysis (ssGSEA) “ function of the “gsva” R package (Table **S3**)  Additional file 3: Table S3. Genes of 16 immune cells and 13 immune-related pathways

Genes (5): XCL1, ACSL4, CXCR2, CD27, ISG15
Column: 12885_2021_8341_MOESM3_ESM.xlsx-Sheet1-Unnamed_28
Caption: “single-sample gene set enrichment analysis (ssGSEA) “ function of the “gsva” R package (Table **S3**)  Additional file 3: Table S3. Genes of 16 immune cells and 13 immune-related pathways

Genes (5): GPR171, OAS2, BTLA, CHRNA6, TNFRSF10D
Column: 12885_2021_8341_MOESM3_ESM.xlsx-Sheet1-Unnamed_29
Caption: “single-sample gene set enrichment analysis (ssGSEA) “ function of the “gsva” R package (Table **S3**)  Additional file 3: Table S3. Genes of 16 immune cells and 13 immune-related pathways

Genes (5): BATF, XCL2, BMP2, LGALS9, REL
Column: 12885_2021_8341_MOESM3_ESM.xlsx-Sheet1-Unnamed_30
Caption: “single-sample gene set enrichment analysis (ssGSEA) “ function of the “gsva” R package (Table **S3**)  Additional file 3: Table S3. Genes of 16 immune cells and 13 immune-related pathways

Genes (5): LAX1, CXCL14, TMIGD2, TBX21, OAS3
Column: 12885_2021_8341_MOESM3_ESM.xlsx-Sheet1-Unnamed_31
Caption: “single-sample gene set enrichment analysis (ssGSEA) “ function of the “gsva” R package (Table **S3**)  Additional file 3: Table S3. Genes of 16 immune cells and 13 immune-related pathways

Genes (5): CD2, CD28, CD44, CCL28, ADPRH
Column: 12885_2021_8341_MOESM3_ESM.xlsx-Sheet1-Unnamed_32
Caption: “single-sample gene set enrichment analysis (ssGSEA) “ function of the “gsva” R package (Table **S3**)  Additional file 3: Table S3. Genes of 16 immune cells and 13 immune-related pathways

Genes (5): PPARG, CD48, CXCL3, CD53, TNFRSF4
Column: 12885_2021_8341_MOESM3_ESM.xlsx-Sheet1-Unnamed_33
Caption: “single-sample gene set enrichment analysis (ssGSEA) “ function of the “gsva” R package (Table **S3**)  Additional file 3: Table S3. Genes of 16 immune cells and 13 immune-related pathways

Genes (5): TNFRSF25, ANKRD10, BMP6, BST2, KLHL6
Column: 12885_2021_8341_MOESM3_ESM.xlsx-Sheet1-Unnamed_34
Caption: “single-sample gene set enrichment analysis (ssGSEA) “ function of the “gsva” R package (Table **S3**)  Additional file 3: Table S3. Genes of 16 immune cells and 13 immune-related pathways

Genes (5): SLAMF6, OAS1, CD40LG, CD274, CCL21
Column: 12885_2021_8341_MOESM3_ESM.xlsx-Sheet1-Unnamed_35
Caption: “single-sample gene set enrichment analysis (ssGSEA) “ function of the “gsva” R package (Table **S3**)  Additional file 3: Table S3. Genes of 16 immune cells and 13 immune-related pathways

Genes (5): CD40, CASP1, CXCL9, NOX1, ADORA2A
Column: 12885_2021_8341_MOESM3_ESM.xlsx-Sheet1-Unnamed_36
Caption: “single-sample gene set enrichment analysis (ssGSEA) “ function of the “gsva” R package (Table **S3**)  Additional file 3: Table S3. Genes of 16 immune cells and 13 immune-related pathways

Genes (5): VTCN1, CCL23, PLA2G2A, LY75, SIT1
Column: 12885_2021_8341_MOESM3_ESM.xlsx-Sheet1-Unnamed_37
Caption: “single-sample gene set enrichment analysis (ssGSEA) “ function of the “gsva” R package (Table **S3**)  Additional file 3: Table S3. Genes of 16 immune cells and 13 immune-related pathways

Genes (5): NPTN, IFIT1, TNFRSF4, CD160, IL6
Column: 12885_2021_8341_MOESM3_ESM.xlsx-Sheet1-Unnamed_38
Caption: “single-sample gene set enrichment analysis (ssGSEA) “ function of the “gsva” R package (Table **S3**)  Additional file 3: Table S3. Genes of 16 immune cells and 13 immune-related pathways

Genes (5): TNFRSF18, CD79A, IFITM3, CD44, SSTR3
Column: 12885_2021_8341_MOESM3_ESM.xlsx-Sheet1-Unnamed_39
Caption: “single-sample gene set enrichment analysis (ssGSEA) “ function of the “gsva” R package (Table **S3**)  Additional file 3: Table S3. Genes of 16 immune cells and 13 immune-related pathways

Genes (5): IL1RN, GRSF1, IL17RD, TNFSF18, CD247
Column: 12885_2021_8341_MOESM3_ESM.xlsx-Sheet1-Unnamed_40
Caption: “single-sample gene set enrichment analysis (ssGSEA) “ function of the “gsva” R package (Table **S3**)  Additional file 3: Table S3. Genes of 16 immune cells and 13 immune-related pathways

Paper: PMC8165796
